Paper: PMC11607334
Source: Rummagene, which extracts columns of genes from supplementary tables. Genes are given as human symbols even where the study used another organism, and not in the table's order.

Column: 41598_2024_80939_MOESM3_ESM.pdf-0-Point
Genes (6): C6, C7, C2, C4A, C3, C5
